Paper: PMC9484903
Source: Rummagene, which extracts columns of genes from supplementary tables. Genes are given as human symbols even where the study used another organism, and not in the table's order.

Column: JO2022-1508113.nxml--Gene_symbol
Caption: Using the ConsensusClusterPlus tool, subtypes of hypoxia were determined. Hypoxia-related genes are listed in **Table 1**  Hypoxia-related genesPSMA1PSMA8PSMC6PSMD9RBX1PSMC5PSMB1PSMB8PSMA4VHLHIF3AWTIPEGLN3ARNTPSMD12PSMA6EGLN1PSMB3PSMD8CUL2PSMA3PSMC1SEM1EPAS1PSMA5PSMA2EPOPSME3PSMD7PSMB9PSME1HIF1ACITED2UBA52UBE2D3PSMD4RPS27A
Genes (38): HIF1AN, HIGD1A, PSMB10, PSMA7, ELOB, UBE2D1, ELOC, PSMB11, PSMC2, PSMF1, PSMD3, PSMD5, LIMD1, PSMD10, EGLN2, PSMC4, PSMB7, UBE2D2, PSMB5, PSME4, UBC, PSMD6, EP300, PSMC3, PSMD1, UBB, PSMD14, CA9, PSMD13, PSMB2, CREBBP, VEGFA, PSMD11, PSME2, PSMB6, AJUBA, PSMD2, PSMB4

Column: JO2022-1508113.nxml--Gene_symbol_1
Genes (37): PSMD12, PSME1, PSMA5, UBE2D3, RPS27A, PSMB8, UBA52, PSMC5, PSMD8, PSMB3, PSMA8, PSMC6, PSMC1, PSMD7, EPAS1, CITED2, PSMA1, WTIP, PSMA4, PSMA3, SEM1, RBX1, PSME3, HIF1A, CUL2, PSMD9, EPO, EGLN3, ARNT, PSMA6, PSMB9, EGLN1, PSMD4, PSMA2, PSMB1, VHL, HIF3A
